Paper: PMC12605011
Gene lists read by software from the paper's tables and supplementary files (Rummagene). Names were converted to human gene symbols, whatever the organism studied; row order is not kept.

Column: fmolb-12-1668400.nxml-TABLE_1-Protein
Genes (6): SLC5A1, SLC5A10, SLC5A11, SLC5A2, SLC5A4, SLC5A9
